Source: Rummagene, which extracts columns of genes from supplementary tables. Genes are given as human symbols even where the study used another organism, and not in the table's order.

Genes (38): ABL1, ADCK2, BLK, BUB1, CDC42BPG, CDK11B, CDK20, CHUK, CMPK1, DGKI, DMPK, EPHA8, EPHB2, FGFRL1, GSK3A, IRAK3, MAP2K7, MARK2, NEK7, NTRK1, PDK2, PHKB, PHKG1, PI4K2A, PIK3CA, PIK3CB, PIK3R2, PIP5K1A, PRKAB2, PRPS1L1, PTK6, PXK, ROS1, RPS6KA1, SNRK, SPHK1, STYK1, ZAP70
Column: 41467_2017_Article_2777.nxml--Gene_symbol
Caption: 21 that increased the Mtb bacterial load while not affecting host cell viability (Table **3**)  siKinome screen hits in the MelJuSo-Mtb infection modelPHKG1NEK7PI4KIIMGC4796GSK3ASASTPIK3CBZAP70ABL1CCRKHSMDPKINIRAK3BLKCHUKPHKBPDK2PXKPRKAB2FGFRL1DGKIPIK3R2SPHK1SNRKPIK3CAPRPS1L1PTK6CDC2L1NTRK1DMPKRPS6KA1UMP-CMPKROS1BUB1MLCKEPHA8ADCK2STYK1MARK2MAP2K7PIP5K1AEPHB2

Paper: PMC5783939
